Source: Rummagene, which extracts columns of genes from supplementary tables. Genes are given as human symbols even where the study used another organism, and not in the table's order.

Genes (1253): A2ML1, A4GALT, ABHD10, ABHD11, ABHD14B, ABRACL, ACACA, ACADVL, ACAP1, ACAT1, ACAT2, ACLY, ACO1, ACO2, ACP1, ACP5, ACTB, ACTBL2, ACTG1, ACTN1, ACTN4, ACTR2, ACTR3, ACY1, ACYP1, ADAM17, ADAM28, ADGRF1, ADH5, ADH7, ADI1, ADPRS, AGA, AGR2, AGR3, AGRN, AHCY, AHNAK, AHSA1, AIMP1, AK1, AK2, AK3, AKR1A1, AKR1B1, AKR1B10, AKR1C2, ALAD, ALB, ALCAM, ALDH16A1, ALDH1A1, ALDH1A2, ALDH2, ALDH3A1, ALDH3B1, ALDH7A1, ALDH9A1, ALDOA, ALDOC, ALOX15, ALPL, AMPH, ANGPTL1, ANGPTL4, ANP32A, ANP32B, ANP32E, ANPEP, ANXA1, ANXA11, ANXA3, ANXA4, ANXA5, ANXA6, ANXA7, AP1G1, APEH, APEX1, APLP2, APP, APRT, AQP5, ARCN1, ARF4, ARF6, ARG1, ARHGAP18, ARHGDIA, ARHGDIB, ARL3, ARPC1A, ARPC1B, ARPC2, ARPC3, ARPC4, ARPC5, ARPC5L, ARRDC1, ARSA, ASAH1, ASS1, ATIC, ATP12A, ATP1A1, ATP1B1, ATP5F1A, ATP5F1B, ATP6AP1, ATP6AP2, ATP6V1A, ATP6V1B2, ATP6V1E1, ATP6V1H, ATRN, AVP, AZGP1, B2M, B3GNT3, B3GNT6, B3GNT7, B4GALT1, B4GALT4, B4GALT5, B4GAT1, BAIAP2, BAIAP2L1, BANF1, BASP1, BDH2, BGN, BIN1, BKGD, BLMH, BLVRB, BMP1, BPIFA1, BPIFB1, BPNT1, BROX, BSG, BST2, BTD, C1GALT1C1, C1QBP, C1R, C1S, C2, C3, C4A, C4B, C6, CA2, CAB39, CACYBP, CADM1, CADM4, CALD1, CALM1, CALML5, CALR, CALR3, CALU, CAND1, CANT1, CAP1, CAPG, CAPN1, CAPN2, CAPN5, CAPNS1, CAPS, CAPZA1, CAPZA2, CAPZB, CASP14, CAST, CAT, CBR1, CCDC88C, CCL20, CCN2, CCNY, CCT2, CCT3, CCT4, CCT5, CCT6A, CCT7, CCT8, CD109, CD14, CD44, CD47, CD55, CD59, CD63, CD81, CD82, CD9, CDC37, CDC42, CDH1, CDH13, CDH2, CDH3, CDH6, CDSN, CEACAM1, CEACAM5, CEACAM6, CEP135, CES1, CES2, CES4A, CFAP52, CFB, CFH, CFI, CFL1, CHGA, CHGB, CHI3L1, CHL1, CHMP2A, CHMP3, CHMP4B, CIB1, CIITA, CILP, CKB, CKMT1A, CLCA4, CLEC3B, CLIC1, CLIC4, CLIC6, CLN5, CLSTN1, CLTC, CLU, CMBL, CMPK1, CNDP2, CNN1, CNP, CNPY2, COL12A1, COL14A1, COL17A1, COL18A1, COL1A1, COL1A2, COL6A1, COPA, COPB1, COPS3, COPS6, COPS7A, COPS9, CORO1B, CORO1C, COTL1, CP, CPA4, CPD, CPE, CPNE3, CPPED1, CPQ, CPSF6, CRABP2, CREG1, CRK, CRKL, CROCC, CRYZ, CS, CSF1, CSF3, CSRP1, CST3, CST6, CSTA, CSTB, CTBS, CTNNA1, CTSA, CTSB, CTSC, CTSD, CTSH, CTSL, CTSS, CTSV, CTSZ, CTTN, CUL1, CUL4B, CUTA, CXCL1, CXCL10, CXCL16, CXCL5, CXCL6, CXCL8, CYCS, CYFIP1, CYSTM1, DAG1, DARS1, DBI, DCD, DCN, DCXR, DDAH1, DDAH2, DDB1, DDR1, DES, DIABLO, DKK3, DLD, DLST, DMBT1, DNAJC3, DNAJC8, DNASE2, DNPEP, DNPH1, DNTT, DOCK8, DPCD, DPEP3, DPP3, DPP7, DPYD, DPYSL2, DPYSL3, DSC1, DSC2, DSC3, DSG1, DSG2, DSP, DSTN, DTD1, DYNC1H1, DYNC1I2, DYNLL2, ECH1, ECHS1, ECI1, ECM1, EDF1, EEF1A2, EEF1B2, EEF1D, EEF1E1, EEF1G, EEF2, EFEMP1, EFHD2, EFNA1, EFNA5, EFNB1, EHD1, EHD2, EHD4, EIF3G, EIF4A1, EIF4A2, EIF6, ELAVL1, ELOC, EML2, ENO1, ENO2, ENO3, ENOPH1, ENPP3, ENPP6, EPB41L2, EPDR1, EPG5, EPPK1, EPS8, EPS8L1, EPS8L2, ERAP1, ERH, ERICH3, ERO1A, ERP29, ERP44, ESD, ETFA, EWSR1, EXT1, EZR, F11R, F3, FABP5, FABP9, FAHD1, FAM3C, FASN, FAT2, FBH1, FBLN1, FBLN2, FCGBP, FDPS, FDXR, FER1L6, FGFBP1, FGG, FH, FKBP1A, FKBP2, FKBP3, FKBP4, FLG, FLG2, FLNA, FLNB, FMOD, FN1, FOLR1, FRK, FSCN1, FSTL1, FSTL3, FTH1, FUBP1, FUCA1, FUCA2, FUT5, FUT6, G6PD, GAA, GALNS, GALNT2, GALNT3, GALNT4, GALNT5, GALNT6, GALNT7, GANAB, GAPDH, GBE1, GCHFR, GCLC, GCNT3, GDA, GDF15, GDI1, GDI2, GFAP, GFPT1, GGCT, GGH, GIPC1, GLA, GLB1, GLG1, GLIPR2, GLO1, GLOD4, GLRX, GLUD1, GM2A, GMDS, GMFB, GMPPB, GNA11, GNA13, GNAI1, GNAI2, GNAI3, GNAO1, GNAQ, GNAS, GNB1, GNB2, GNB3, GNG12, GNG5, GNPDA2, GNS, GOLM1, GOT1, GOT2, GPC1, GPC4, GPI, GPRC5A, GPRC5C, GPX1, GPX3, GPX4, GRB2, GRN, GSDMA, GSN, GSR, GSS, GSTA4, GSTM1, GSTM2, GSTM3, GSTM5, GSTO1, GSTP1, GUK1, GUSB, H1-0, H1-5, H3C1, H4C1, HADH, HADHB, HAGH, HDGF, HDGFL3, HDHD2, HEBP2, HEXA, HEXB, HIBADH, HIBCH, HINT1, HLA-A, HLA-B, HLA-C, HLA-DRB1, HMGB1, HNRNPA2B1, HNRNPC, HNRNPD, HNRNPF, HNRNPH3, HNRNPK, HNRNPL, HNRNPU, HP, HPRT1, HPX, HRNR, HS3ST1, HSD17B10, HSP90AA1, HSP90AB1, HSP90B1, HSPA13, HSPA1A, HSPA4, HSPA5, HSPA8, HSPA9, HSPB1, HSPD1, HSPE1, HSPG2, HSPH1, HTRA1, HYI, HYOU1, ICAM1, IDE, IDH1, IDH2, IDH3A, IFI30, IGFBP2, IGFBP3, IGFBP4, IGFBP5, IGFBP6, IGFBP7, IGSF1, IL1RAP, IL6, ILF2, ILF3, IMPA1, IMPA2, INA, IPO5, IQGAP1, ISG15, ISG20, ISOC1, IST1, ITIH4, ITM2B, JAG1, JCHAIN, JUP, KATNAL2, KCTD12, KLK10, KLK11, KPLCE, KPNB1, KPRP, KRT1, KRT10, KRT13, KRT14, KRT16, KRT17, KRT18, KRT19, KRT2, KRT3, KRT4, KRT5, KRT6A, KRT6B, KRT6C, KRT7, KRT77, KRT78, KRT79, KRT8, KRT80, KRT84, KRT9, KTN1, KYAT3, KYNU, LAMA3, LAMA5, LAMB1, LAMB3, LAMB4, LAMC1, LAMC2, LAMP1, LAMP2, LAP3, LASP1, LCN2, LCP1, LDHA, LDHB, LDLR, LGALS1, LGALS3, LGALS3BP, LGALS7, LGMN, LHPP, LIPA, LMAN2, LMNA, LMNB1, LOX, LOXL2, LRG1, LSM2, LSM3, LSM8, LSR, LTA4H, LTBP4, LTF, LXN, LY6D, LYN, LYNX1, LYPD2, LYPD3, LYPLA1, LYZ, LZIC, LZTFL1, MACF1, MACROH2A1, MAN2A1, MAN2B1, MAN2B2, MANBA, MANF, MAP1A, MAP1B, MAP1LC3A, MAP4, MAPK1, MAPT, MAT2A, MB, MDH1, MDH2, MDK, ME1, ME2, MESD, MET, MFAP4, MFGE8, MGAT1, MIA, MIEN1, MIF, MINPP1, MMP1, MMP10, MMP13, MMP2, MMP7, MMP9, MPI, MSLN, MSMB, MSN, MSRA, MTAP, MTPN, MUC1, MUC13, MUC16, MUC4, MUC5AC, MUC5B, MUSTN1, MVB12A, MVP, MX1, MYDGF, MYH14, MYH9, MYL6, MYLK, MYO1B, MYO1C, MYO1D, MYO5A, MYOF, NACA, NAGA, NAGLU, NAMPT, NANS, NAP1L1, NAP1L4, NAPA, NAPRT, NARS1, NAXE, NCCRP1, NCSTN, NECTIN1, NEDD8, NEU1, NFASC, NHERF1, NHERF2, NIBAN2, NIF3L1, NIPSNAP3A, NIT2, NME1, NME3, NOD1, NOP14, NPC2, NPEPL1, NPEPPS, NPM1, NRCAM, NRP1, NRP2, NSFL1C, NT5C, NT5E, NUCB1, NUCB2, NUCKS1, NUCLEOLIN, NUDC, NUDT3, NUDT5, NUTF2, OAS2, OGN, OLA1, OLFM4, OTUB1, P4HA1, P4HB, PACSIN2, PACSIN3, PAFAH1B1, PAFAH1B2, PAFAH1B3, PAM, PARK7, PARVA, PCBD1, PCBP1, PCBP2, PCDH1, PCMT1, PCOLCE, PCSK1N, PCSK2, PDCD10, PDCD5, PDCD6, PDCD6IP, PDE6D, PDGFC, PDIA3, PDIA4, PDIA6, PDLIM1, PDLIM3, PDLIM5, PDLIM7, PDXK, PEA15, PEBP1, PEPD, PFDN4, PFKP, PFN1, PFN2, PGAM1, PGAM4, PGD, PGK1, PGLS, PGM1, PGM2, PGM3, PGP, PHGDH, PI3, PIGR, PIP, PIR, PITHD1, PKM, PKP1, PLAT, PLAU, PLBD1, PLBD2, PLD3, PLEC, PLIN3, PLOD1, PLOD2, PLOD3, PLS1, PLS3, PLSCR1, PLTP, PMP2, PNP, PODXL, POF1B, POMC, POSTN, PPA1, PPA2, PPIA, PPIB, PPIC, PPIL1, PPP2R1A, PPP5C, PPT1, PRDX1, PRDX2, PRDX3, PRDX4, PRDX5, PRDX6, PREP, PRKAR1A, PRKAR2A, PRKCSH, PRMT1, PRNP, PROK2, PROM1, PROM2, PRRC1, PRSS22, PRSS23, PRSS8, PSAP, PSCA, PSMA1, PSMA2, PSMA3, PSMA4, PSMA5, PSMA6, PSMA7, PSMB1, PSMB2, PSMB3, PSMB4, PSMB5, PSMB6, PSMB7, PSMB8, PSMB9, PSMC3, PSMC5, PSMD1, PSMD2, PSMD5, PSMD6, PSME1, PSME2, PTBP1, PTGES3, PTGR1, PTGR2, PTK7, PTMA, PTMS, PTPA, PTPRK, PTPRZ1, PTTG1IP, PUDP, PURA, PXDN, PYCARD, PYGB, PYGL, QDPR, QPCT, QPRT, QSOX1, RAB10, RAB13, RAB14, RAB27B, RAB2A, RAB35, RAB3A, RAB3D, RAB5B, RAB5C, RAB7A, RACK1, RAD23A, RAD23B, RALA, RALB, RAN, RANBP1, RARRES1, RBM8A, RBP1, RBP4, RCN1, RCN2, RCN3, RDX, REXO2, RGN, RHOA, RHOC, RIDA, RIOX1, RNASE1, RNASE4, RNASE7, RNASET2, RNH1, RNPEP, RP2, RPL10A, RPL13A, RPL14, RPL17, RPL30, RPL4, RPL6, RPL7, RPL8, RPLP1, RPLP2, RPRD1B, RPS12, RPS18, RPS25, RPS28, RPS3, RPSA, RRAS2, RRBP1, RSU1, RTN4, RUVBL1, RUVBL2, S100A10, S100A11, S100A14, S100A16, S100A2, S100A4, S100A6, S100A7, S100A8, S100A9, S100B, S100P, SAA1, SAA2, SAFB, SBSN, SCG2, SCG3, SCG5, SCGB1A1, SCGB1D2, SCGB2A2, SCGB3A1, SCPEP1, SCRN1, SDC1, SDCBP, SDCBP2, SDF4, SDHA, SECTM1, SELENBP1, SELENOP, SEMA3A, SEMA4B, SERPINA1, SERPINA3, SERPINA5, SERPINA7, SERPINB1, SERPINB12, SERPINB3, SERPINB4, SERPINB5, SERPINB6, SERPINB7, SERPINB8, SERPINE1, SERPINE2, SERPINF1, SERPING1, SERPINH1, SERPINI1, SEZ6L2, SFN, SGSH, SGTA, SH3BGRL, SH3BGRL2, SH3BGRL3, SHISA5, SIAE, SIL1, SKP1, SLC15A2, SLC26A2, SLC26A4, SLC2A1, SLC34A2, SLC44A2, SLC44A4, SLC4A5, SLC6A14, SLIT1, SLK, SLPI, SLURP1, SMIM22, SMPDL3B, SNAP23, SNRPD3, SNRPE, SNX12, SNX5, SOD1, SOD2, SORD, SPARC, SPARCL1, SPINK5, SPINT1, SPOCK2, SPON2, SPTAN1, SPTBN1, SRI, SRSF3, SSBP1, ST14, ST6GAL1, ST6GALNAC1, STC1, STC2, STEAP4, STIP1, STK24, STK26, STMN1, STMN2, STOM, STON2, STX3, STX7, STXBP1, STXBP2, SUCLG2, SUMO1, SUMO2, SYTL1, TACSTD2, TAGLN, TAGLN2, TAGLN3, TALDO1, TAOK1, TARS1, TBCA, TCEA1, TCN1, TCN2, TCP1, TERF2, TF, TFF3, TGFBI, TGM1, TGM2, TGM3, THBS1, TIMP1, TIMP2, TINAGL1, TKFC, TKT, TLN1, TLR2, TMBIM1, TMC4, TMC5, TMEM132A, TMPO, TMSB4X, TMTC3, TNC, TNFAIP2, TNFRSF12A, TNFSF10, TOLLIP, TOR1B, TP53I3, TPD52, TPI1, TPM1, TPM2, TPM3, TPM4, TPP1, TPPP3, TPR, TPT1, TRIM25, TSG101, TSHB, TSKU, TSN, TSPAN1, TSPAN7, TTN, TTYH3, TUBA1B, TUBA1C, TUBA4A, TUBB, TUBB3, TUBB6, TUBB8, TUFM, TWSG1, TXN, TXN2, TXNDC12, TXNDC17, TXNDC5, TXNL1, TXNRD1, TYMP, UBA1, UBE2I, UBE2L3, UBE2N, UBE2NL, UBE2V1, UBE2V2, UBN2, UBXN7, UCHL1, UCHL3, UFC1, UFD1, UFM1, UGDH, UGGT1, UGP2, UPK3BL1, USO1, USP14, USP5, UTS2, VAMP8, VAT1, VAT1L, VCAN, VCL, VCP, VIM, VMO1, VNN1, VPS26A, VPS29, VPS35, VPS4B, VSTM2L, VTA1, VTN, VWA5A, WARS1, WDR1, WDR54, WFDC2, XRCC5, XRCC6, YES1, YWHAB, YWHAE, YWHAG, YWHAH, YWHAQ, YWHAZ, ZG16B
Column: 152619_2_supp_473965_q5k935.xlsx-Identified_proteins-Unnamed_6
Caption: Tables S1 to S10

Genes (1306): A1BG, A2M, A2ML1, A4GALT, ABHD10, ABHD11, ABHD14B, ABRACL, ACACA, ACADVL, ACAP1, ACAT1, ACAT2, ACLY, ACO1, ACO2, ACP1, ACP5, ACTB, ACTBL2, ACTG1, ACTN1, ACTN4, ACTR1A, ACTR2, ACTR3, ACY1, ACYP1, ADAM17, ADAM28, ADGRF1, ADH5, ADH7, ADI1, ADPRS, AGA, AGR2, AGR3, AGRN, AHCY, AHNAK, AHSA1, AHSG, AIMP1, AK1, AK2, AK3, AKR1A1, AKR1B1, AKR1B10, AKR1C2, ALAD, ALB, ALCAM, ALDH16A1, ALDH1A1, ALDH1A2, ALDH2, ALDH3A1, ALDH3B1, ALDH7A1, ALDH9A1, ALDOA, ALDOC, ALOX15, ALPL, AMPH, AMY1A, ANGPTL1, ANGPTL4, ANP32A, ANP32B, ANP32E, ANPEP, ANXA1, ANXA11, ANXA2, ANXA3, ANXA4, ANXA5, ANXA6, ANXA7, AP1G1, AP2B1, APEH, APEX1, APLP2, APOA1, APP, APRT, AQP5, ARCN1, ARF4, ARF6, ARG1, ARHGAP18, ARHGDIA, ARHGDIB, ARL3, ARPC1A, ARPC1B, ARPC2, ARPC3, ARPC4, ARPC5, ARPC5L, ARRDC1, ARSA, ASAH1, ASS1, ATIC, ATP12A, ATP1A1, ATP1B1, ATP5F1A, ATP5F1B, ATP6AP1, ATP6AP2, ATP6V1A, ATP6V1B2, ATP6V1E1, ATP6V1H, ATRN, AVP, AZGP1, B2M, B3GNT3, B3GNT6, B3GNT7, B4GALT1, B4GALT4, B4GALT5, B4GAT1, BAIAP2, BAIAP2L1, BANF1, BASP1, BDH2, BGN, BIN1, BKGD, BLMH, BLVRB, BMP1, BPIFA1, BPIFB1, BPNT1, BROX, BSG, BST2, BTD, C1GALT1C1, C1QBP, C1R, C1S, C2, C3, C4A, C4B, C6, C9, CA2, CAB39, CACYBP, CADM1, CADM4, CALB2, CALD1, CALM1, CALML5, CALR, CALR3, CALU, CAND1, CANT1, CAP1, CAPG, CAPN1, CAPN2, CAPN5, CAPNS1, CAPS, CAPZA1, CAPZA2, CAPZB, CASP14, CAST, CAT, CBR1, CCDC88C, CCL20, CCN2, CCNY, CCT2, CCT3, CCT4, CCT5, CCT6A, CCT7, CCT8, CD109, CD14, CD44, CD47, CD55, CD59, CD63, CD81, CD82, CD9, CDC37, CDC42, CDH1, CDH13, CDH2, CDH3, CDH6, CDSN, CEACAM1, CEACAM5, CEACAM6, CEP135, CES1, CES2, CES4A, CFAP52, CFB, CFH, CFI, CFL1, CHGA, CHGB, CHI3L1, CHL1, CHMP2A, CHMP3, CHMP4B, CHST6, CIB1, CIITA, CILP, CKB, CKMT1A, CLCA4, CLEC3B, CLIC1, CLIC4, CLIC6, CLN5, CLSTN1, CLTC, CLU, CMBL, CMPK1, CNDP2, CNN1, CNP, CNPY2, COL12A1, COL14A1, COL17A1, COL18A1, COL1A1, COL1A2, COL6A1, COPA, COPB1, COPG1, COPS3, COPS6, COPS7A, COPS9, CORO1B, CORO1C, COTL1, CP, CPA4, CPD, CPE, CPNE3, CPPED1, CPQ, CPSF6, CRABP2, CREG1, CRK, CRKL, CROCC, CRYZ, CS, CSF1, CSF3, CSRP1, CST3, CST6, CSTA, CSTB, CTBS, CTNNA1, CTSA, CTSB, CTSC, CTSD, CTSH, CTSL, CTSS, CTSV, CTSZ, CTTN, CUL1, CUL4B, CUTA, CXCL1, CXCL10, CXCL16, CXCL3, CXCL5, CXCL6, CXCL8, CYCS, CYFIP1, CYSTM1, DAG1, DARS1, DBI, DCD, DCN, DCXR, DDAH1, DDAH2, DDB1, DDR1, DDX39B, DES, DIABLO, DKK3, DLD, DLST, DMBT1, DNAJC3, DNAJC8, DNASE2, DNPEP, DNPH1, DNTT, DOCK8, DPCD, DPEP3, DPP3, DPP7, DPYD, DPYSL2, DPYSL3, DSC1, DSC2, DSC3, DSG1, DSG2, DSP, DSTN, DTD1, DYNC1H1, DYNC1I2, DYNLL2, ECH1, ECHS1, ECI1, ECM1, EDF1, EEF1A2, EEF1B2, EEF1D, EEF1E1, EEF1G, EEF2, EFEMP1, EFHD2, EFNA1, EFNA5, EFNB1, EHD1, EHD2, EHD4, EIF3G, EIF4A1, EIF4A2, EIF5A, EIF6, ELAVL1, ELOC, EML2, ENO1, ENO2, ENO3, ENOPH1, ENPP3, ENPP6, EPB41L2, EPDR1, EPG5, EPPK1, EPS8, EPS8L1, EPS8L2, ERAP1, ERH, ERICH3, ERO1A, ERP29, ERP44, ESD, ETFA, EWSR1, EXT1, EZR, F11R, F2, F3, FABP5, FABP9, FAHD1, FAM3C, FASN, FAT2, FBH1, FBLN1, FBLN2, FCGBP, FDPS, FDXR, FER1L6, FGA, FGB, FGFBP1, FGG, FH, FKBP1A, FKBP2, FKBP3, FKBP4, FLG, FLG2, FLNA, FLNB, FMOD, FN1, FOLR1, FRK, FSCN1, FSTL1, FSTL3, FTH1, FUBP1, FUCA1, FUCA2, FUT5, FUT6, G6PD, GAA, GALNS, GALNT2, GALNT3, GALNT4, GALNT5, GALNT6, GALNT7, GANAB, GAPDH, GBE1, GC, GCHFR, GCLC, GCNT3, GDA, GDF15, GDI1, GDI2, GFAP, GFPT1, GGCT, GGH, GGT1, GIPC1, GLA, GLB1, GLG1, GLIPR2, GLO1, GLOD4, GLRX, GLUD1, GM2A, GMDS, GMFB, GMPPB, GNA11, GNA13, GNAI1, GNAI2, GNAI3, GNAO1, GNAQ, GNAS, GNB1, GNB2, GNB3, GNG12, GNG5, GNPDA2, GNS, GOLM1, GOT1, GOT2, GPC1, GPC4, GPI, GPRC5A, GPRC5C, GPX1, GPX3, GPX4, GRB2, GRN, GSDMA, GSN, GSR, GSS, GSTA2, GSTA4, GSTM1, GSTM2, GSTM3, GSTM5, GSTO1, GSTP1, GUK1, GUSB, H1-0, H1-5, H3-3A, H3C1, H4C1, HADH, HADHB, HAGH, HARS1, HBA1, HDGF, HDGFL3, HDHD2, HEBP2, HEXA, HEXB, HIBADH, HIBCH, HINT1, HLA-A, HLA-B, HLA-C, HLA-DRB1, HMGB1, HNRNPA1, HNRNPA2B1, HNRNPC, HNRNPD, HNRNPF, HNRNPH1, HNRNPH3, HNRNPK, HNRNPL, HNRNPU, HP, HPRT1, HPX, HRAS, HRNR, HS3ST1, HSD17B10, HSP90AA1, HSP90AB1, HSP90B1, HSPA13, HSPA1A, HSPA4, HSPA5, HSPA8, HSPA9, HSPB1, HSPD1, HSPE1, HSPG2, HSPH1, HTRA1, HYI, HYOU1, ICAM1, IDE, IDH1, IDH2, IDH3A, IFI30, IFITM1, IGFBP2, IGFBP3, IGFBP4, IGFBP5, IGFBP6, IGFBP7, IGLL5, IGSF1, IL1RAP, IL6, ILF2, ILF3, IMPA1, IMPA2, INA, INS, IPO5, IQGAP1, ISG15, ISG20, ISOC1, IST1, ITIH1, ITIH2, ITIH4, ITM2B, JAG1, JCHAIN, JUP, KATNAL2, KCTD12, KIF5B, KLK10, KLK11, KNG1, KPLCE, KPNB1, KPRP, KRT1, KRT10, KRT13, KRT14, KRT16, KRT17, KRT18, KRT19, KRT2, KRT3, KRT4, KRT5, KRT6A, KRT6B, KRT7, KRT77, KRT78, KRT79, KRT8, KRT80, KRT84, KRT9, KTN1, KYAT3, KYNU, LAMA3, LAMA5, LAMB1, LAMB3, LAMB4, LAMC1, LAMC2, LAMP1, LAMP2, LAP3, LASP1, LCN2, LCP1, LDHA, LDHB, LDLR, LGALS1, LGALS3, LGALS3BP, LGALS7, LGMN, LHPP, LIPA, LMAN2, LMNA, LMNB1, LOX, LOXL2, LRG1, LSM2, LSM3, LSM8, LSR, LTA4H, LTBP4, LTF, LUM, LXN, LY6D, LYN, LYNX1, LYPD2, LYPD3, LYPLA1, LYZ, LZIC, LZTFL1, MACF1, MACROH2A1, MAN2A1, MAN2B1, MAN2B2, MANBA, MANF, MAP1A, MAP1B, MAP1LC3A, MAP4, MAPK1, MAPT, MAT2A, MB, MDH1, MDH2, MDK, ME1, ME2, MESD, MET, MFAP4, MFGE8, MGAT1, MIA, MIEN1, MIF, MINPP1, MMP1, MMP10, MMP13, MMP2, MMP7, MMP9, MPI, MSLN, MSMB, MSN, MSRA, MTAP, MTPN, MUC1, MUC13, MUC16, MUC4, MUC5AC, MUC5B, MUSTN1, MVB12A, MVP, MX1, MYDGF, MYH14, MYH9, MYL6, MYLK, MYO1B, MYO1C, MYO1D, MYO5A, MYOF, NACA, NAGA, NAGLU, NAMPT, NANS, NAP1L1, NAP1L4, NAPA, NAPRT, NARS1, NAXE, NCCRP1, NCSTN, NECTIN1, NEDD8, NEU1, NFASC, NHERF1, NHERF2, NIBAN2, NIF3L1, NIPSNAP3A, NIT2, NME1, NME2, NME3, NOD1, NOP14, NPC2, NPEPL1, NPEPPS, NPM1, NRCAM, NRP1, NRP2, NSFL1C, NT5C, NT5E, NUCB1, NUCB2, NUCKS1, NUCLEOLIN, NUDC, NUDT3, NUDT5, NUTF2, OAS2, OGN, OLA1, OLFM4, OTUB1, P4HA1, P4HB, PABPC1, PACSIN2, PACSIN3, PAFAH1B1, PAFAH1B2, PAFAH1B3, PAM, PARK7, PARVA, PCBD1, PCBP1, PCBP2, PCDH1, PCMT1, PCOLCE, PCSK1N, PCSK2, PDCD10, PDCD5, PDCD6, PDCD6IP, PDE6D, PDGFC, PDIA3, PDIA4, PDIA6, PDLIM1, PDLIM3, PDLIM5, PDLIM7, PDXK, PEA15, PEBP1, PEPD, PFDN4, PFKM, PFKP, PFN1, PFN2, PGAM1, PGAM4, PGD, PGK1, PGLS, PGM1, PGM2, PGM3, PGP, PHGDH, PI3, PIGR, PIP, PIR, PITHD1, PKM, PKP1, PLAT, PLAU, PLBD1, PLBD2, PLD3, PLEC, PLIN3, PLOD1, PLOD2, PLOD3, PLS1, PLS3, PLSCR1, PLTP, PMP2, PNP, PODXL, POF1B, POMC, POSTN, PPA1, PPA2, PPIA, PPIB, PPIC, PPIL1, PPP1CB, PPP2R1A, PPP5C, PPT1, PRDX1, PRDX2, PRDX3, PRDX4, PRDX5, PRDX6, PREP, PRKAR1A, PRKAR2A, PRKCSH, PRMT1, PRNP, PROK2, PROM1, PROM2, PRRC1, PRSS22, PRSS23, PRSS8, PSAP, PSCA, PSMA1, PSMA2, PSMA3, PSMA4, PSMA5, PSMA6, PSMA7, PSMB1, PSMB2, PSMB3, PSMB4, PSMB5, PSMB6, PSMB7, PSMB8, PSMB9, PSMC3, PSMC5, PSMD1, PSMD2, PSMD5, PSMD6, PSME1, PSME2, PTBP1, PTGES3, PTGR1, PTGR2, PTK7, PTMA, PTMS, PTPA, PTPRK, PTPRZ1, PTTG1IP, PUDP, PURA, PXDN, PYCARD, PYGB, PYGL, PZP, QDPR, QPCT, QPRT, QSOX1, RAB10, RAB11B, RAB13, RAB14, RAB27B, RAB2A, RAB35, RAB3A, RAB3D, RAB5B, RAB5C, RAB7A, RAC1, RACK1, RAD23A, RAD23B, RALA, RALB, RAN, RANBP1, RAP1B, RARRES1, RBM8A, RBMX, RBP1, RBP4, RCN1, RCN2, RCN3, RDX, REXO2, RGN, RHOA, RHOC, RIDA, RIOX1, RNASE1, RNASE4, RNASE7, RNASET2, RNH1, RNPEP, RP2, RPE, RPL10A, RPL13A, RPL14, RPL17, RPL30, RPL4, RPL6, RPL7, RPL8, RPLP1, RPLP2, RPRD1B, RPS12, RPS18, RPS25, RPS28, RPS3, RPS4X, RPSA, RRAS2, RRBP1, RSU1, RTN4, RUVBL1, RUVBL2, S100A10, S100A11, S100A14, S100A16, S100A2, S100A4, S100A6, S100A7, S100A8, S100A9, S100B, S100P, SAA1, SAA2, SAFB, SBSN, SCG2, SCG3, SCG5, SCGB1A1, SCGB1D2, SCGB2A2, SCGB3A1, SCPEP1, SCRN1, SDC1, SDCBP, SDCBP2, SDF4, SDHA, SECTM1, SELENBP1, SELENOP, SEMA3A, SEMA4B, SERPINA1, SERPINA3, SERPINA5, SERPINA7, SERPINB1, SERPINB12, SERPINB3, SERPINB4, SERPINB5, SERPINB6, SERPINB7, SERPINB8, SERPINC1, SERPINE1, SERPINE2, SERPINF1, SERPINF2, SERPING1, SERPINH1, SERPINI1, SET, SEZ6L2, SFN, SGSH, SGTA, SH3BGRL, SH3BGRL2, SH3BGRL3, SHISA5, SIAE, SIL1, SKP1, SLC15A2, SLC26A2, SLC26A4, SLC2A1, SLC34A2, SLC44A2, SLC44A4, SLC4A5, SLC6A14, SLIT1, SLK, SLPI, SLURP1, SMIM22, SMPDL3B, SNAP23, SNRPD3, SNRPE, SNX12, SNX5, SOD1, SOD2, SORD, SPARC, SPARCL1, SPINK5, SPINT1, SPOCK2, SPON2, SPRR1B, SPTAN1, SPTBN1, SRI, SRSF2, SRSF3, SSBP1, ST14, ST6GAL1, ST6GALNAC1, STC1, STC2, STEAP4, STIP1, STK24, STK26, STMN1, STMN2, STOM, STON2, STX3, STX7, STXBP1, STXBP2, SUCLG2, SUMO1, SUMO2, SYTL1, TACSTD2, TAGLN, TAGLN2, TAGLN3, TALDO1, TAOK1, TARS1, TBCA, TCEA1, TCN1, TCN2, TCP1, TERF2, TF, TFF3, TGFBI, TGM1, TGM2, TGM3, THBS1, TIMP1, TIMP2, TINAGL1, TKFC, TKT, TLN1, TLR2, TMBIM1, TMC4, TMC5, TMEM132A, TMPO, TMSB4X, TMTC3, TNC, TNFAIP2, TNFRSF12A, TNFSF10, TOLLIP, TOR1B, TP53I3, TPD52, TPI1, TPM1, TPM2, TPM3, TPM4, TPP1, TPPP3, TPR, TPT1, TRIM25, TSG101, TSHB, TSKU, TSN, TSPAN1, TSPAN7, TTN, TTYH3, TUBA1C, TUBA4A, TUBB, TUBB3, TUBB4B, TUBB6, TUBB8, TUFM, TWF1, TWSG1, TXN, TXN2, TXNDC12, TXNDC17, TXNDC5, TXNL1, TXNRD1, TYMP, UBA1, UBE2I, UBE2L3, UBE2N, UBE2NL, UBE2V1, UBE2V2, UBN2, UBXN7, UCHL1, UCHL3, UFC1, UFD1, UFM1, UGDH, UGGT1, UGP2, ULBP2, UPK3BL1, USO1, USP14, USP5, UTS2, VAMP2, VAMP8, VAT1, VAT1L, VCAN, VCL, VCP, VIM, VMO1, VNN1, VPS26A, VPS29, VPS35, VPS4B, VSTM2L, VTA1, VTN, VWA5A, WARS1, WDR1, WDR54, WFDC2, XRCC5, XRCC6, YES1, YWHAB, YWHAE, YWHAG, YWHAH, YWHAQ, YWHAZ, ZG16B
Column: 152619_2_supp_473965_q5k935.xlsx-Identified_peptides-Unnamed_38
Caption: Tables S1 to S10

Paper: PMC7196588 (part 1 of 2)
